Paper: PMC7728599
Source: Rummagene, which extracts columns of genes from supplementary tables. Genes are given as human symbols even where the study used another organism, and not in the table's order.

Column: 10038_2020_Article_845.nxml--Gene
Caption: protection against disease have evolved. Currently, researchers use biobanks to target 18,228 LoF and 1**3**  Drugs for complex diseases developed or under development based on the association between rare variants and complex diseasesNPC1L1CRTH2BRCA1/2IL23RSCN9APCSK9CTSK, SOST
Genes (5): IL23R, NPC1L1, PCSK9, PTGDR2, SCN9A
